Gene lists read by software from the paper's tables and supplementary files (Rummagene). Names were converted to human gene symbols, whatever the organism studied; row order is not kept.

Genes (5): CD274 EGFR ERBB2 HGF VEGFA
Column: cancers-13-04300.nxml--Target
Caption: HGF with the antibody rilotumumab has not yet been successful in clinical studies [8]. **Table 3**  Current approaches for targeted therapy in EAC (and other adenocarcinomas of the upper gastrointestinal tract) based on molecular characteristicsERBB2PD-L1PD-L1 + ERBB2VEGFAVEGF2 + ERBB2EGFRHGF

Paper: PMC8428370
